Paper: PMC4525256
Gene lists read by software from the paper's tables and supplementary files (Rummagene). Names were converted to human gene symbols, whatever the organism studied; row order is not kept.

Column: 2091597.nxml--Gene_Name; 2091597.nxml--Gene
Caption: 5 PCs and 31 genotyped SNPs, was marginally significantly associated (p=0.0185) with glycemic response (**Table 3**)  Principal Component AnalysisFMO5FMO4FMO3FMO2FMO1
Genes (5): FMO4 FMO1 FMO2 FMO5 FMO3
